Gene lists read by software from the paper's tables and supplementary files (Rummagene). Names were converted to human gene symbols, whatever the organism studied; row order is not kept.

Genes (6): CLDN16, CPB1, SLC13A2, SLC14A2, PNLIP, ACADSB
Column: 2176.nxml-Table_1-Gene

Paper: PMC11694762
